Source: Rummagene, which extracts columns of genes from supplementary tables. Genes are given as human symbols even where the study used another organism, and not in the table's order.

Genes (594): AAMDC, AASS, ABCA8, ABCC8, ABCF2, ABHD4, ACADL, ACCS, ACOX1, ACTA2, ACTC1, ADAT2, ADCK1, ADGRG1, ADGRG6, ADISSP, AGMAT, AGTRAP, AHSA1, AIFM1, AIMP2, AKR1A1, AKR1C1, AKR1C2, AKR1C3, ALDH3A1, ALG14, ALG6, AMTN, ANAPC13, ANKEF1, ANKRD18A, AP1M2, AP4B1, APOBEC3B, APOL6, ARHGAP33, ARL14EP, ARL2BP, ARMCX1, ARMCX2, ARMCX4, ARMCX5-GPRASP2, ARMCX6, ARSG, ARV1, ASF1A, ATF5, ATF7IP2, ATOH8, ATOX1, ATP23, ATP5MC1, ATP5MC3, ATP5MK, AURKA, B3GALNT1, BAG2, BAK1, BAMBI, BCAS4, BCS1L, BEX3, BLMH, BLVRA, BMF, BOLA3, BOP1, BST2, C13orf46, C1QTNF6, C5AR2, CACNB2, CAMKK1, CAND2, CASP10, CASP6, CASP9, CC2D2A, CCDC69, CCNB1, CCND3, CDC20, CDC25C, CDX2, CENPW, CEP41, CFP, CHAC2, CHORDC1, CHSY3, CKS2, CLYBL, CNDP2, COA7, COMMD8, COQ3, COX14, COX17, COX6C, COXFA4, CPNE3, CPT1A, CRISPLD1, CRISPLD2, CROT, CRYAB, CRYZ, CSF1, CTSL, CTU2, CUX2, CXXC4, CYB561, CYP24A1, CYP26B1, CYP4F11, CYP4F12, CYP4F3, CYP4V2, DAGLA, DBF4B, DCAF13, DCLK2, DDI2, DDX60, DHDDS, DHRS11, DHRS4, DHRS4L2, DHRSX, DHX29, DHX58, DIO2, DIS3L, DLG2, DLGAP5, DLX1, DLX2, DLX6, DMAC1, DMAC2L, DNAH17, DNAJC12, DNAJC19, DNMT3B, DNPH1, DOK7, DOLK, DSTN, DTD2, DTX3L, DUSP2, EEF2KMT, EGFLAM, EHHADH, EIF2AK4, EIF2B3, EIF5A2, ELAC2, ELMO3, ELOVL4, ENC1, ENG, ENGASE, ENO3, EPDR1, EPHX1, ERCC2, ERH, ETFRF1, ETNPPL, EXOC6, FABP7, FAH, FAHD2A, FAIM, FAM171B, FAM241B, FARS2, FBXO30, FBXW10, FBXW10B, FDX1, FECH, FH, FKBP5, FKBP7, FOXO4, FUOM, G6PD, GALM, GALT, GAPT, GAS7, GATA2, GBP1, GCLM, GEMIN5, GLB1L, GLUL, GMFB, GNPDA1, GPATCH4, GPCPD1, GPD1L, GPR183, GPR63, GSR, GSTA4, GSTK1, GSTM4, GTF2H2, GTF2H2C, GTF3C6, GYG1, HABP4, HECW1, HEMK2, HERC6, HGH1, HINT2, HMGB3, HMGN2, HMGN3, HMGN5, HMX3, HOXB4, HOXB6, HPDL, HSD17B10, HSPA1B, HSPA8, HSPB8, HSPBAP1, HSPE1, HSPH1, HUNK, HYKK, ID1, ID2, ID3, IDH1, IFI44, IFIH1, IFIT1, IFIT2, IFIT3, IFIT5, IFT38, IFT57, IL6R, INSL4, ISOC2, ITGAE, ITSN1, IVD, JAK2, JAKMIP3, JHY, KATNBL1, KAZALD1, KCNG1, KCNH5, KCNIP3, KGD4, KIAA0586, KIF20A, KLHDC8B, KLHL1, KLHL13, KLHL27, KRT7, KRT86, LAMTOR2, LAP3, LGALS9, LGSN, LIG3, LIMK2, LNP1, LRRC8B, LRRN2, LSM10, LSM2, LSM5, LTB4R, LTV1, LXN, MAMLD1, MAOA, MAOB, MAP2K6, MBNL3, MCOLN2, ME2, MECR, METAP1D, MFSD1, MICOS13, MIIP, MIPOL1, MLKL, MLLT11, MLXIPL, MON1A, MPV17L2, MRAS, MRC1, MRPL15, MRPL24, MRPL4, MRPL9, MRPS18C, MSTO1, MSX1, MSX2, MT-ATP6, MT-ATP8, MT-CO1, MT-CO2, MT-CO3, MT-CYB, MT-ND1, MT-ND2, MT-ND3, MT-ND4, MT-ND4L, MT-ND5, MTARC1, MTARC2, MTFMT, MTG1, MTMR10, MVK, MX1, MYLK, MYLK3, MYOCD, MYPN, NAE1, NAP1L5, NAPRT, NDFIP1, NDUFAF1, NDUFAF2, NDUFAF4, NDUFB2, NDUFB3, NDUFB6, NDUFS5, NDUFS6, NEK10, NEU3, NEXN, NFATC2, NHP2, NINJ2, NIPAL2, NLRX1, NME2, NOC4L, NOL6, NOP10, NOPCHAP1, NPM3, NQO1, NQO2, NRDE2, NSMCE4A, NUDT16, NXPE3, NXT2, OAF, OASL, ODC1, OPLAH, OSBPL5, OSGIN1, OTOG, OTUD6B, PAPLN, PAX6, PCDH11X, PCDHGC3, PDX1, PEX1, PIF1, PIGX, PILRB, PINX1, PIR, PKDCC, PKIG, PLA2G4A, PLCL1, PLEKHA6, PLEKHA7, PLK1, PMP22, PNO1, PODNL1, POFUT3, POLR1H, POLR2F, POLR2L, POP1, POR, PPARG, PPIP5K2, PPM1K, PRDX6, PRKCB, PRMT3, PRMT7, PROCR, PSEN2, PSMA3, PTTG1, PWWP3A, PYCR3, PYURF, PZP, QDPR, QRICH2, QRSL1, RAB11FIP2, RAB3C, RABEPK, RAD52, RAPGEF3, RARRES1, RBM19, RBM45, RBM47, RDX, RGCC, RGS3, RHBDF2, RHOV, RIDA, RIGI, RNASEH1, RNF14, RNFT1, RPL26L1, RPL39L, RPP40, RPUSD2, RRP12, RRP9, RRS1, RSAD1, RUMY2, RXYLT1, RYR3, SACM1L, SAMD11, SAMHD1, SCAMP3, SCFD2, SCLY, SDSL, SELENBP1, SELENOM, SEMA6D, SERINC5, SERTM1, SETD9, SETDB2, SEZ6, SFXN2, SFXN4, SGSH, SLC10A7, SLC16A14, SLC25A16, SLC25A20, SLC25A35, SLC26A11, SLC26A2, SLC35B1, SLC35D1, SLC35G1, SLC36A1, SLC37A2, SLC38A6, SLC39A11, SLC43A2, SLC48A1, SLC5A6, SLC66A3, SLC9A9, SLC9B2, SLIRP, SMAD6, SMPD3, SMPDL3A, SNAPC5, SNCG, SNPH, SNRPF, SNRPG, SOAT1, SOD1, SORD, SOX18, SP6, SPATC1L, SPHK1, SPINK5, SPR, SQSTM1, SRRM4, SRXN1, STARD8, STK33, STOML1, STOX2, SUOX, SYNPO2, TAMM41, TANGO2, TANGO6, TAOK3, TAP1, TAP2, TBC1D30, TBC1D7, TDRKH, TGM1, THEM4, TIMM10, TIPE1, TLR3, TLX3, TM4SF1, TMEM126A, TMEM126B, TMEM138, TMEM160, TMEM192, TMEM37, TMEM62, TMT1A, TMT1B, TNFRSF11B, TNRC6C, TOE1, TOMM40L, TOR3A, TRIM14, TRIM22, TROAP, TRPC4, TRPM6, TSEN2, TSPAN17, TSPAN33, TSPAN4, TSPYL4, TTC12, TTC27, TUBB2A, UBA7, UNC5D, UQCR10, UROD, USH1C, USP2, USP46, UTP15, UTP20, VAMP8, VARS1, VPS35L, WDR12, WDR4, WDR5B, YAE1, ZBED1, ZFAND4, ZNF18, ZNF235, ZNF30, ZNF326, ZNF423, ZNF441, ZNF600, ZNF618, ZNF641, ZNF771, ZNHIT6, ZSCAN31
Column: 44319_2025_651_MOESM3_ESM.xlsx-Hpx_Cntrl_Down-external_gene_name

Genes (1804): A4GALT, ABCA2, ABCB6, ABCC1, ABCG1, ABHD12B, ABLIM3, ABR, ABTB1, ACADVL, ACAP1, ACBD5, ACOT4, ACSF3, ACSS2, ACVR1B, ACVR2B, ADA, ADAM15, ADAM17, ADAM9, ADAMTS16, ADAMTS8, ADAMTSL4, ADCY5, ADD3, ADGRL3, ADM, ADM2, ADORA2B, ADPRHL1, ADPRM, ADPRS, ADSS1, AFAP1L1, AGAP1, AGPAT5, AGRN, AGTPBP1, AGTR1, AHNAK2, AHR, AIF1L, AJM1, AK2, AK4, AKAP12, AKNAD1, ALDOA, ALDOC, ALKBH5, ALOX12B, ALOX5AP, ALPK3, ALS2CL, AMIGO2, AMN, AMN1, AMZ1, ANG, ANGPTL4, ANGPTL6, ANKRD16, ANKRD27, ANKRD29, ANKRD37, ANKRD9, ANKZF1, ANO6, ANO7, ANO9, ANOS1, ANTXR2, ANXA9, AOPEP, AP3S1, APAF1, APBB3, APCDD1, APCDD1L, APLN, APOLD1, APP, AQP1, ARAP1, ARC, AREG, ARFGEF3, ARHGAP22, ARHGAP4, ARHGAP45, ARHGDIG, ARHGEF10, ARHGEF16, ARHGEF18, ARHGEF37, ARHGEF4, ARHGEF6, ARHGEF7, ARID3A, ARID5A, ARID5B, ARK2C, ARL10, ARL4C, ARL6, ARLN, ARPC2, ARRDC3, ARRDC4, ARSJ, ARTN, ARVCF, ASAP2, ASGR1, ASL, ASNS, ASPH, ASPHD2, ASPNAT, ATF3, ATG10, ATG9A, ATG9B, ATP1B1, ATP2B1, ATP2C1, ATP6V0A4, ATP6V1D, ATP7A, ATP8B3, ATRN, ATXN1, AUH, AUTS2, AVPR2, AXL, AZI2, B3GNT4, B3GNT5, B4GALNT3, B4GALNT4, B4GALT7, BACH1, BAIAP2L1, BAIAP3, BARX1, BAZ2A, BBX, BCAN, BCAP31, BCKDK, BCL2L2, BCL2L2-PABPN1, BCL6, BEST3, BGN, BHLHA15, BHLHE40, BHLHE41, BICC1, BICDL1, BIK, BIRC3, BLTP2, BMERB1, BMPER, BNIP3, BNIP3L, BOC, BOK, BOLA1, BPNT2, BRK1, BRSK1, BRSK2, BRWD3, BSG, BTAF1, BTG1, BZW1, C11orf24, C11orf68, C11orf86, C11orf96, C14orf132, C16orf89, C17orf58, C1GALT1, C1QL1, C1orf116, C2orf72, C2orf81, C3orf70, C5orf15, C6orf120, C6orf132, C6orf141, C8orf58, CA12, CA5B, CA9, CABIN1, CABP7, CACHD1, CACNA1B, CACNA1F, CACNA1G, CACNA1I, CACNA2D1, CACNB3, CACNB4, CADM4, CALCB, CALCOCO1, CALHM6, CAMK1D, CAMKV, CAMSAP3, CANX, CAPN12, CAPN15, CARD10, CARHSP1, CARMIL2, CARNS1, CASKIN1, CAV1, CAV2, CBARP, CC2D1B, CCDC107, CCDC184, CCDC24, CCDC47, CCDC71L, CCDC80, CCL28, CCN4, CCN5, CCNG2, CCNI, CCNJL, CCNP, CCSAP, CD109, CD276, CD2AP, CD44, CDA, CDC34, CDCP1, CDH1, CDHR4, CDK17, CDK18, CDK19, CDK2AP1, CDKN1A, CDKN1C, CDKN2B, CDS1, CEBPZOS, CELF2, CEP250, CEP85L, CERCAM, CERS1, CFAP20DC, CFAP251, CFAP36, CFAP410, CFAP44, CFAP46, CFAP96, CFD, CFDP1, CGREF1, CHAC1, CHD1L, CHD5, CHPF, CHPF2, CHRM4, CHRNA4, CHRNB1, CHST7, CHSY1, CIC, CITED2, CLBA1, CLDN1, CLDN14, CLDN3, CLDN4, CLEC2B, CLIC3, CLIP3, CLK1, CLK3, CLMB, CLMN, CLN8, CLSTN1, CLSTN3, CLTCL1, CMTM7, CNIH2, CNOT12, CNOT8, CNTNAP1, COL15A1, COL16A1, COL27A1, COL4A1, COL4A4, COL4A5, COL5A1, COL6A1, COL6A2, COL7A1, COL8A1, COX6B2, COX7A2L, COXFA4L2, COXFA4L3, CP, CPA4, CPED1, CPNE5, CPOX, CRABP2, CREB3L1, CREG2, CRKL, CRYBG3, CSNK1A1, CSNK1E, CSPG5, CSRNP1, CTDP1, CTDSP1, CTNNA3, CTXN1, CXADR, CXCL16, CXCL3, CXCL8, CXCR4, CXXC5, CYB5B, CYGB, CYP1A1, CYP27B1, DACT3, DAPK1, DBN1, DBNDD1, DCHS2, DCN, DDHD2, DDIT3, DDIT4, DDIT4L, DDN, DDR1, DDT, DDTL, DDX41, DDX50, DEGS2, DENND1C, DENND4B, DENND5A, DHCR7, DHRS13, DHX32, DHX40, DIPK2A, DIRAS1, DISC1, DKK3, DLG4, DLGAP4, DLX4, DMBT1, DMRTA1, DMTF1, DNAH11, DNAJB2, DNAJC25, DNAL4, DNM1, DNPEP, DOCK2, DOCK6, DOCK7, DOCK9, DOK3, DOK5, DOT1L, DPCD, DPP4, DPP7, DPT, DPYSL2, DPYSL3, DRC2, DSG2, DTNB, DUOX2, DUOXA2, DUSP4, DUSP5, DUSP7, DUSP9, DVL1, DYNC1H1, DYNC2I1, DYNLT3, E2F7, EBI3, EDEM1, EDN1, EDN2, EEF1A1, EEF1A2, EEF1AKMT3, EEF1AKMT4, EEF2K, EEPD1, EFEMP2, EFNA1, EFNA3, EGFL7, EGFR, EGLN1, EGLN3, EGR1, EGR2, EHBP1L1, EHD2, EIF1AD, EIF2S3, EIF3B, EIF3D, EIF3H, EIF4B, EIF4E3, EIF4EBP1, EIF4H, ELANE, ELL2, ELOVL2, EMC1, EMD, ENDOG, ENO1, ENO2, ENOSF1, ENOX1, ENTPD2, EOLA1, EPCAM, EPHA3, EPHA4, EPHB2, EPHB3, EPHB6, EPHX4, EPN2, EPOP, EPOR, EPS8L2, ERBB3, ERMP1, ERO1A, ERRFI1, ESCO1, ESPN, ESRP2, ETS1, EVA1A, EVA1B, EVC2, EXOC3L1, EXT1, EYA2, F12, F2R, F2RL1, F3, FA2H, FABP3, FAHD1, FAM110C, FAM117B, FAM120AOS, FAM131C, FAM13A, FAM162A, FAM216A, FAM222B, FAM234B, FANK1, FAT1, FBLN2, FBN1, FBXL12, FBXL14, FBXL16, FBXL2, FBXL20, FBXO2, FBXO36, FBXO41, FBXO42, FBXW9, FEM1C, FEZ2, FGD5, FGF11, FGFBP3, FGFR1, FGFR3, FGFRL1, FGGY, FHL1, FIBCD1, FIBIN, FKBP10, FKBP8, FLNB, FLNC, FLVCR2, FMN1, FMNL2, FN1, FNBP1, FNBP1L, FNDC10, FNDC11, FNDC3B, FNDC4, FNIP2, FOLR1, FOSL1, FOSL2, FOXD1, FOXH1, FOXN3, FOXO3, FOXQ1, FRMD3, FRMD5, FSCN1, FSCN2, FST, FSTL3, FTSJ1, FZD1, FZD3, FZD7, FZD8, FZD9, G0S2, GAB2, GAD1, GADD45B, GAL3ST1, GALE, GALNS, GALNT12, GALNT13, GALNT16, GALNT18, GALNT3, GANAB, GAPDH, GAREM2, GARNL3, GARS1, GAS2L2, GATA6, GBE1, GCLC, GCOM1, GDF15, GDI1, GEM, GEMIN7, GFI1, GGA2, GGACT, GID4, GIPR, GJA1, GJA3, GJB2, GJC2, GLB1, GLCE, GLG1, GLIS2, GLIS3, GLRB, GLRX, GLS, GLTP, GNG4, GNRH1, GOLGA8A, GPI, GPNMB, GPR137B, GPR146, GPR155, GPR160, GPRC5A, GPRC5B, GPRC5C, GPRIN2, GPSM1, GPT2, GPX3, GRAMD1A, GRAMD4, GRB10, GRIK2, GRIN3B, GRINA, GRK1, GRM1, GRM4, GRPEL1, GSN, GTF2IRD2B, GUK1, GXYLT2, GYS1, GZMM, H1-0, H1-2, H1-4, H1-5, H2AC11, H2AC25, H2AC6, H2BC15, H2BC26, H2BC4, H2BC5, H2BC6, H3C10, H4C12, H4C8, H6PD, HAGH, HAS2, HBA1, HCFC1R1, HCN2, HCN3, HDAC3, HDHD5, HELZ, HERC3, HES1, HES4, HES7, HEY1, HGS, HHAT, HIC1, HILPDA, HIVEP2, HIVEP3, HK1, HK2, HLA-A, HLA-B, HLA-C, HLA-DQB1, HLA-E, HLX, HMGCL, HMGCLL1, HMOX1, HOMER1, HOMER2, HOOK2, HOXA13, HOXA4, HOXB9, HOXC10, HOXD10, HOXD11, HPCA, HPCAL1, HPRT1, HRH1, HS3ST3B1, HS6ST2, HSD11B1L, HSF2BP, HSF4, HSP90B1, HSPG2, HTR1D, HTRA1, HYAL3, IARS2, IBA57, ICAM1, ICAM5, IDH2, IDS, IER3, IFFO2, IFNAR1, IFT70A, IGBP1, IGF2BP2, IGF2R, IGFBP1, IGFBP2, IGFBP3, IGFBP4, IGFBP5, IGFBP6, IGFL1, IGSF3, IL11, IL12B, IL1A, IL1RAP, IL2RG, IL32, IMP3, INAFM2, ING2, INHA, INHBE, INKA1, INPP4B, INSIG1, INSIG2, INSYN2B, INTS1, INTS13, IPMK, IQANK1, IRAK1, IRF7, IRS2, ISG20, ISM2, ITGA2, ITGA2B, ITGA4, ITGA5, ITGB1, ITGB2, ITGB3, ITGB4, ITGB8, ITM2B, IWS1, IZUMO4, JAG1, JAG2, JAKMIP1, JARID2, JMJD6, JMY, JUN, JUNB, KAT2B, KBTBD11, KCMF1, KCNIP2, KCNJ6, KCNK1, KCNK15, KCNK2, KCNK3, KCNK6, KCNMB4, KCNN1, KCNQ1, KCNT1, KCTD11, KCTD16, KDELR3, KDM2A, KDM2B, KDM3A, KDM4B, KDM4C, KDM5B, KDM5C, KDM6B, KDM7A, KDSR, KIAA0319L, KIAA0753, KIAA1191, KIAA1549, KIAA1958, KIAA2013, KIF17, KIFC2, KISS1R, KLC3, KLF10, KLF2, KLF7, KLHL35, KLHL36, KMT2C, KPNA5, KRABD3, KREMEN2, KRT16, KXD1, L1CAM, LACTB, LAMA5, LAMB1, LAMB3, LAMC1, LANCL3, LARP6, LCN12, LCOR, LDHA, LDLR, LDLRAD3, LGALS1, LGALS8, LGI3, LGR5, LHFPL2, LHX6, LIF, LIMK1, LINGO2, LIPG, LIPH, LMAN1, LMLN, LMNTD2, LMO7, LMTK1, LNPK, LOC102724023, LOC112694756, LONP1, LONRF1, LOX, LOXL1, LOXL2, LPAR1, LPAR5, LPCAT1, LPCAT2, LPIN3, LRAT, LRATD1, LRFN1, LRIG3, LRMDA, LRP1, LRP5, LRRC3, LRRC32, LRRC7, LRRC71, LRRC73, LRRC75A, LRRC75B, LRRFIP1, LSM12, LTN1, LUZP2, LYPD3, LZIC, LZTFL1, LZTS2, LZTS3, MAB21L3, MAFB, MAFF, MAFK, MAL2, MALL, MAMDC4, MAN1A1, MANBA, MAP1B, MAP1LC3B, MAP2K1, MAP3K1, MAP3K15, MAP3K9, MAP6D1, MAPK13, MAPK15, MAPK6, MAPK7, MAPT, MARCHF9, MARCKSL1, MASP1, MAST1, MATCAP1, MATK, MATN1, MB, MBP, MCRIP2, MEAK7, MED15, MEF2A, MEGF6, MEGF8, MEI1, MEIS2, MEST, METRNL, METTL26, MEX3A, MFHAS1, MFNG, MFSD2A, MGAT5, MIB2, MICAL2, MICALL2, MIDEAS, MIF, MIMS1, MINDY1, MINK1, MISP3, MIX23, MLH3, MLLT3, MME, MMEL1, MMP17, MMP2, MMP24, MMP24OS, MMS19, MNMIP1, MNT, MNX1, MOAP1, MOB3A, MOV10, MOXD1, MPG, MPI, MPP2, MRFAP1L2, MRPL17, MRPS6, MRTFA, MSANTD3, MSMO1, MST1R, MT1F, MT1X, MTCH2, MTFP1, MTMR3, MUC1, MXD1, MXI1, MXRA7, MYADM, MYBPC3, MYC, MYCL, MYCT1, MYH9, MYLIP, MYO18A, MYO1B, MYOM3, MYRF, MYZAP, MZF1, N4BP3, NAA80, NAB2, NACAD, NADSYN1, NAGS, NAMPT, NAT10, NATD1, NAV1, NBAS, NBEA, NCKIPSD, NCOR2, NCSTN, NDNF, NDRG1, NDUFB8, NEBL, NEDD4L, NEIL1, NEIL2, NEK6, NELL2, NEURL1B, NFAT5, NFATC1, NFIL3, NFKBIZ, NGEF, NGLY1, NHS, NIBAN2, NID1, NIM1K, NIPA1, NKAIN1, NKD2, NKX2-1, NLE1, NMB, NME4, NOB1, NOCT, NOD2, NOG, NOL3, NOP53, NOS3, NOTCH3, NOTUM, NOX4, NOXA1, NPAS1, NPAS2, NPC1, NPEPPS, NPHP4, NPPB, NPY4R, NR1D1, NREP, NRIP3, NRP1, NT5DC2, NT5E, NTN4, NTRK2, NUDT13, NUDT18, NUDT22, NUP58, NXPE2, NXPH3, NXPH4, NYAP1, OAZ2, OBSL1, OCEL1, OLFML2A, ORAI3, OSBPL10, OSMR, OSR1, OTOGL, OTUB2, OTUD1, OTUD7A, OXSM, P2RY1, P2RY11, P2RY2, P3H2, P3H4, P4HA1, P4HA2, P4HB, PADI1, PADI3, PAG1, PAICS, PAM, PAPSS2, PAQR5, PAQR7, PARD6A, PARP8, PBXIP1, PCDH1, PCED1B, PCK1, PCOLCE2, PCP2, PCP4L1, PCSK9, PDCD10, PDCD6, PDE4C, PDGFB, PDGFC, PDIA3, PDIA6, PDK1, PDK3, PDLIM2, PDLIM4, PDXK, PDXP, PDZD4, PDZD7, PEAR1, PEDS1, PERM1, PERP, PEX11A, PEX26, PEX3, PFKFB3, PFKFB4, PFKL, PFKP, PGAM1, PGF, PGK1, PGM1, PGM2L1, PGPEP1, PGRMC2, PHC2, PHF21A, PHLDA1, PHLDA2, PIAS2, PICALM, PID1, PIEZO1, PIGA, PIK3C3, PIK3IP1, PIM2, PIP5KL1, PITPNM3, PIWIL2, PKD1, PKIA, PKM, PKP1, PKP2, PLA2G4D, PLA2R1, PLAAT1, PLAG1, PLAGL1, PLAUR, PLBD2, PLCXD3, PLEC, PLEK2, PLEKHA1, PLEKHA8, PLEKHB1, PLEKHG1, PLEKHG3, PLEKHH1, PLEKHN1, PLIN2, PLOD1, PLOD2, PLPPR3, PLTP, PLXNA3, PLXNB3, PLXND1, PMEPA1, PNCK, PNMA2, PNPLA5, PNPLA7, PODXL2, POFUT2, POFUT4, POLG, POLI, POLL, POLR2H, POM121, POM121C, PON2, PORCN, POU5F1, PPAN, PPDPFL, PPEF1, PPFIA3, PPFIA4, PPFIBP1, PPL, PPM1E, PPM1J, PPME1, PPP1R13L, PPP1R14B, PPP1R15A, PPP1R16A, PPP1R3B, PPP1R3E, PPP1R3G, PPP2R2C, PPP2R3A, PPP2R5B, PRADC1, PRAG1, PRDM1, PRDM15, PRDX2, PRELID2, PREP, PRKAA2, PRKAG2, PRKCE, PRKG2, PRKRIP1, PROSER2, PRR15, PRR16, PRR7, PRRG1, PRSS12, PRSS23, PRSS53, PRSS8, PRTG, PRTN3, PSAP, PSD, PSD3, PSD4, PTGFR, PTGFRN, PTGS1, PTGS2, PTK2, PTK6, PTP4A3, PTPN14, PTPRB, PTPRD, PTPRE, PTPRF, PTPRH, PTPRK, PTPRM, PTPRN, PTPRO, PTPRR, PTPRS, PTPRU, PTTG1IP, PTX3, PUS1, PUSL1, PWWP2B, PXDN, PYCARD, PYGL, QPCTL, QSOX1, QSOX2, RAB11FIP5, RAB17, RAB20, RAB3A, RAB40C, RAB6A, RAB6B, RAB8B, RAC3, RAD51B, RAET1L, RALGAPA2, RALGDS, RAMAC, RAP1GAP, RAP2B, RAPGEFL1, RARA, RARRES2, RASAL1, RASAL3, RASD2, RASEF, RASGRP1, RASGRP3, RASSF1, RASSF2, RASSF7, RBAK, RBCK1, RBPJ, RCN3, RCOR1, RCOR2, REEP2, RELL2, RELT, RERG, RFNG, RFX2, RGL2, RGS10, RGS11, RGS16, RGS17, RGS19, RHBDD1, RHBDL1, RHOU, RHPN2, RILPL1, RIMKLA, RIMS3, RIOK3, RIPK4, RIT1, RLF, RNASET2, RNF113A, RNF122, RNF125, RNF126, RNF149, RNF187, RNF2, RNF208, RNF212, RNF215, RNF223, RNF227, RNF24, RNF44, RNLS, RNMT, ROPN1L, RORA, RPL3, RRAGA, RRAGD, RRBP1, RREB1, RSBN1, RSL24D1, RSPH3, RSPO3, RTL8A, RTL8C, RTN4, RUNDC1, RUNX1, RUNX2, RUNX3, RYR1, S100A10, S100A14, S100A2, S1PR2, S1PR4, SACK1F, SACK1G, SAMD10, SAMD15, SAMD4A, SAMTOR, SAP30, SATB1, SATB2, SAV1, SBF2, SCAMP1, SCAMP5, SCAPER, SCARB1, SCD, SCEL, SCG2, SCN3B, SDC4, SDK1, SEC14L2, SEC14L4, SEC14L5, SEC31B, SEC61G, SEMA3A, SEMA3C, SEMA3D, SEMA3F, SEMA4B, SEMA4G, SEMA5B, SEMA7A, SEPTIN3, SERGEF, SERINC1, SERINC2, SERPINA1, SERPINB7, SERPINE1, SERPINE2, SERPING1, SERTAD1, SESN1, SESN2, SFMBT2, SFRP2, SFXN1, SFXN3, SGSM2, SH2B2, SH2D5, SH3BGRL3, SH3BP2, SH3BP4, SH3KBP1, SHANK3, SHB, SHOX2, SHROOM2, SIAH2, SINHCAF, SLC11A1, SLC12A2, SLC15A4, SLC16A1, SLC16A3, SLC16A9, SLC17A5, SLC1A1, SLC1A3, SLC22A23, SLC25A1, SLC25A10, SLC25A36, SLC25A37, SLC25A4, SLC26A6, SLC27A1, SLC27A3, SLC29A4, SLC2A1, SLC2A3, SLC2A5, SLC30A9, SLC35A3, SLC35E1, SLC35F3, SLC38A1, SLC38A2, SLC39A14, SLC41A1, SLC45A1, SLC45A3, SLC5A3, SLC67A1, SLC6A3, SLC6A6, SLC6A8, SLC75A1, SLC7A1, SLC7A7, SLC9A3, SLC9A5, SLC9A7, SLCO1A2, SLCO1B1, SLCO1B3, SLCO4A1, SLFN11, SLITRK6, SLX9, SMAD7, SMAD9, SMAP1, SMAP2, SMARCD3, SMIM24, SMIM44, SMOX, SMS, SMYD2, SMYD3, SNAI2, SNAPC3, SNTA1, SNTB1, SNX10, SNX14, SNX25, SNX27, SNX33, SNX9, SOCS6, SORL1, SOWAHD, SOX12, SOX4, SOX9, SP9, SPAG4, SPATA12, SPICE1, SPINT1, SPINT2, SPOCK1, SPOCK3, SPON2, SPPL2B, SPRED2, SPRY1, SPRY2, SPTB, SRD5A1, SRD5A3, SREBF2, SRMS, SRPX, SRRM3, SRSF9, SSH1, ST3GAL1, STAC, STARD13, STBD1, STC1, STC2, STEAP3, STK25, STK32C, STK40, STMN3, STX6, STXBP5, SULF1, SULT4A1, SUMF1, SUSD4, SVEP1, SVIL, SYDE1, SYNGR1, SYNGR3, SYS1, SYT17, SYT7, SYTL2, TAF9B, TANC2, TBC1D19, TBC1D20, TBC1D22A, TBC1D3L, TBC1D8, TBC1D8B, TBC1D9B, TBK1, TBKBP1, TBL2, TC2N, TCAF2, TCEA3, TCEAL3, TCF7L1, TCFL5, TCP11L1, TCP11L2, TEC, TENM2, TENT4A, TENT5C, TERT, TES, TET2, TFB1M, TFR2, TFRC, TGFA, TGFB1, TGFBI, TGFBR1, TGFBR2, TGFBR3L, TGIF2, THAP8, TIAM2, TIMP3, TINCR, TIPARP, TLCD3A, TLE1, TLE6, TLL1, TLR2, TLR5, TMBIM1, TMC6, TMCC1, TMED9, TMEM102, TMEM123, TMEM134, TMEM144, TMEM145, TMEM150A, TMEM154, TMEM158, TMEM18, TMEM184A, TMEM184B, TMEM248, TMEM25, TMEM250, TMEM255B, TMEM259, TMEM41A, TMEM43, TMEM44, TMEM45A, TMEM45B, TMEM47, TMEM54, TMEM59L, TMEM65, TMEM67, TMEM74B, TMEM79, TMEM91, TMSB10, TMTC2, TNC, TNFAIP6, TNFRSF10B, TNFRSF10D, TNFRSF11A, TNFRSF12A, TNFRSF14, TNFRSF21, TNFSF11, TNFSF14, TNFSF15, TNIK, TNIP1, TNK1, TNNT1, TNS4, TNXB, TOMM20, TOX, TP63, TPBG, TPBGL, TPD52, TPI1, TRADD, TRAF5, TRAM2, TRIB1, TRIB2, TRIB3, TRIM62, TRIM8, TRIO, TRIT1, TRPA1, TRPT1, TRPV4, TSKU, TSLIG2, TSLP, TSPAN1, TSPAN14, TSPAN31, TSPAN5, TSPEAR, TSR1, TTC3, TTC39A, TTYH2, TTYH3, TUBA4A, TUBB2B, TUBB4A, TUBE1, TUFT1, TWIST2, TXNDC17, TXNDC5, UAP1, UAP1L1, UBASH3B, UBE2E1, UBE2E2, UBE2O, UBE2QL1, UBE2V2, UCN, UCN2, UGCG, UGP2, UHRF2, ULBP1, ULBP2, ULK1, UNC119, UNC5B, UPK1A, UPRT, USP3, VASH1, VAT1, VDAC1, VDAC2, VEGFA, VEGFB, VEGFC, VKORC1, VLDLR, VMA22, VPS37D, VWA1, WDR25, WDR26, WDR45B, WDR54, WDR90, WFDC3, WFIKKN1, WIPF2, WIPF3, WNT1, WNT10B, WNT5B, WNT9A, WSB1, XDH, XPNPEP1, XPO6, XYLT2, YEATS2, YPEL5, ZBTB1, ZBTB25, ZC3HAV1L, ZCCHC3, ZDBF2, ZDHHC9, ZER1, ZFP36L1, ZFP82, ZFP90, ZFPM1, ZFYVE1, ZFYVE28, ZFYVE9, ZIC2, ZMIZ1, ZMIZ2, ZMYND8, ZNF160, ZNF284, ZNF292, ZNF331, ZNF337, ZNF365, ZNF385A, ZNF395, ZNF449, ZNF467, ZNF503, ZNF532, ZNF558, ZNF581, ZNF592, ZNF608, ZNF770, ZNF84, ZNG1E, ZNG1F, ZNRF1, ZSCAN2, ZSWIM4, ZSWIM5
Column: 44319_2025_651_MOESM3_ESM.xlsx-Hpx_siRelA_Up-ensembl_gene_id

Paper: PMC12852801 (part 2 of 11)
